Paper: PMC11098237
Gene lists read by software from the paper's tables and supplementary files (Rummagene). Names were converted to human gene symbols, whatever the organism studied; row order is not kept.

Column: medi-103-e38204.nxml-Table_2-Target
Genes (46): E2F1 MMP9 PPARG MAPK14 AKT1 CCND1 TNF BCL2L1 CASP8 ESR1 CXCL8 IL1B MDM2 JUN RUNX2 ERBB2 IL6 CDK1 MAPK8 EGF MAPK1 TP53 IFNG MYC STAT1 ESR2 ICAM1 CCNA2 GSK3B MAPK3 CREB1 IL10 CAV1 RELA PTGS2 CASP3 PRKCB RB1 NFKBIA IL2 TGFB1 CCL2 FOS EGFR CDKN1A BIRC5
